Paper: PMC12592492
Gene lists read by software from the paper's tables and supplementary files (Rummagene). Names were converted to human gene symbols, whatever the organism studied; row order is not kept.

Column: 41598_2025_9233_MOESM1_ESM.pdf-2-Density; 41598_2025_9233_MOESM1_ESM.pdf-6-Density
Genes (9): F3, SLC25A5, C3, C4A, CD1A, F8, SLC10A4, CD4, F7
